Paper: PMC13718032
Source: Rummagene, which extracts columns of genes from supplementary tables. Genes are given as human symbols even where the study used another organism, and not in the table's order.

Column: Table1.xlsx-T1-Unnamed_1
Genes (7): ATP5PF F10 F11 F5 F7 F8 F9
